Paper: PMC9647849
Gene lists read by software from the paper's tables and supplementary files (Rummagene). Names were converted to human gene symbols, whatever the organism studied; row order is not kept.

Column: CTM2-12-e1076-s001.docx-1-Protein_symbol
Caption: The clinical information for the used samples is provided in Table 1 and Table **S1**  Supporting information  Click here for additional data file
Genes (47): GABRA1 MRPS2 UQCRQ SMIM12 NGFR ATAD1 GRM1 SQSTM1 APOA4 FASTKD4 GPNMB SPP1 CHI3L1 MT-CO1 SELENBP1 EPDR1 SLC4A1 ISCU UQCRH ASNS PDK3 FARP1 CADPS APCS LYRM1 HMGA1 COX6B1 MRPS23 HBD KCNIP4 ICAM1 HP SAA1 COX5A MPC2 MAPT GJB6 EMILIN1 LRPPRC SLC25A12 ANXA1 HSPA4L SLC16A3 GABRB2 SLC25A3 S100A6 SLIRP

Column: CTM2-12-e1076-s001.docx-2-Protein_symbol
Caption: The clinical information for the used samples is provided in Table 1 and Table **S1**  Supporting information  Click here for additional data file
Genes (50): ADAM22 PSME2 ICAM1 FBP1 UQCRQ S100A6 S100A11 ASS1 GABRB2 FCGR1A DIRAS2 ADAM23 TBCE HAPLN4 MATN2 NIBAN1 MRPL12 C1QC LGI2 KCNA1 ADCY1 COX5A SQSTM1 EPB41L3 SLC27A3 SLC25A12 COX6B1 MAPT HLA-DPA1 TYMP CMC2 CAPG GABRA1 BAIAP3 FERMT3 ACSL6 HLA-DRA PYGL COX6C BOLA3 ANXA1 PVALB C1QB MT-CO1 EMILIN2 GJB6 COX7A2 DIRAS1 GBP1 CADPS

Column: CTM2-12-e1076-s001.docx-3-Protein_symbol
Caption: The clinical information for the used samples is provided in Table 1 and Table **S1**  Supporting information  Click here for additional data file
Genes (18): ACVR1 FAM107A TPH2 GNPTG ADIRF ZSCAN18 PLXNC1 FCGR1A PYCR3 PYGL KLK6 SHC3 SLC38A2 SELENOP SLC6A3 DDC FCER1G TH

Column: CTM2-12-e1076-s001.docx-4-Protein_symbol
Caption: The clinical information for the used samples is provided in Table 1 and Table **S1**  Supporting information  Click here for additional data file
Genes (48): LRPPRC ATAD1 MPC2 DIRAS1 GABRB2 MTX2 MECR KCNIP4 GRM1 MRPL9 RCOR3 SLC25A10 MRPS9 SLIRP CADPS MRPL58 GABRA1 GFM1 UQCRH ZC3H18 EPDR1 GGH FASTKD4 COX5A LSM4 MRPS2 ICAM1 HMGA1 SMIM12 RSU1 SQSTM1 RBM8A MRPL12 GYPC EMILIN1 MT-CO1 CMC2 ISCU SLC25A3 CLPTM1 UQCR10 HSPA4L MRPS35 LSM8 MRPL17 MRPL16 SPP1 LYRM1

Column: CTM2-12-e1076-s001.docx-5-Protein_symbol
Caption: The clinical information for the used samples is provided in Table 1 and Table **S1**  Supporting information  Click here for additional data file
Genes (49): MATN2 UQCRC1 FBP1 SLC27A3 STK4 PSME2 CMC2 DIRAS1 SLC25A40 SLC25A12 GABRA1 ICAM1 HAPLN4 C6orf136 DIRAS2 MT-CO1 CMC1 RAP1GDS1 ADAM22 C1QC MTCH2 MRPL12 FERMT3 MPC2 CYGB ATPAF1 GJB6 COX7A2 LMNB1 COX6C LGI2 ACSL6 UQCRQ SLC25A5 AFG1L PARP9 S100A11 SQSTM1 FCGR1A TIMM13 TBCE GABRB2 LSM4 ATAD1 C1QB SLC6A8 CADPS ASS1 COX6B1

Column: CTM2-12-e1076-s001.docx-6-Protein_symbol
Caption: The clinical information for the used samples is provided in Table 1 and Table **S1**  Supporting information  Click here for additional data file
Genes (50): SPOCK3 RPS10 PGAM1 TPH2 TACC1 SLC6A3 FCGBP SESN1 FCER1G SHC3 NAAA KYAT1 PIGU OCRL PPWD1 NEK9 WDFY2 PYCR3 RAB8A DDX39A TBCE RNH1 ZSCAN18 MEGF10 SELENOP GOLGA3 PLXNC1 MEST PSMB5 RIT1 DDC MTCH2 SLC38A2 SLC6A4 SOD2 KLK6 PYGL NHEJ1 ACVR1 FLAD1 GNPTG PSMB2 TH WNK2 ADSL USP11 CCDC47 KIAA1671 YARS1 SAR1B
